Paper: PMC6607978
Gene lists read by software from the paper's tables and supplementary files (Rummagene). Names were converted to human gene symbols, whatever the organism studied; row order is not kept.

Column: ott-12-4975.nxml--Antibody_name
Caption: enhanced chemiluminescence system (Tanon, China). The detail information of primary antibodies was listed in **Table S2**  The primary antibodies informationTRIM11GLUT1HKIIp-AKTAKTGAPDH
Genes (5): GAPDH SLC2A1 HK2 AKT1 TRIM11
